Paper: PMC3233195
Gene lists read by software from the paper's tables and supplementary files (Rummagene). Names were converted to human gene symbols, whatever the organism studied; row order is not kept.

Column: v1.xml-Table_1-Gene
Genes (8): ABCB1 ACE AHR BRCA1 CYP2A6 CYP3A4 HMGCR VDR
